Paper: PMC11771610
Gene lists read by software from the paper's tables and supplementary files (Rummagene). Names were converted to human gene symbols, whatever the organism studied; row order is not kept.

Column: medi-104-e41357.nxml-Table_1-Gene
Genes (10): TAGLN, MYLK, LMOD1, CNN1, TPM2, SMTN, ACTC1, MYOCD, MYH11, MYL9
